Paper: PMC3594943
Gene lists read by software from the paper's tables and supplementary files (Rummagene). Names were converted to human gene symbols, whatever the organism studied; row order is not kept.

Column: mv-v18-2961.nxml--Gene; mv-v18-2961.pdf-2-Unnamed_0
Caption: of downregulation during development. (Fifty-eight differentially expressed genes are listed in Table 2 and **Table 3**)  58 differentially expressed signature genes during developmentLHX2LOXL1LSRMAB21L1MANEAMBNL2MFAP3LMYRIPNAV3NEDD4LNRIP1PKNOX2PTPRGRAB38RDH11RPE65SCAMP1SDC2SFRP5SGK3SIX3SLC6A15SLC16A1SLC39A6SOSTDC1STAM2TTLL4TYRP1VMD2
Genes (8): CDO1 CHRNA3 CLDN19 GAPDH GPR143 RPE65 SFRP5 TYRP1

Column: mv-v18-2961.nxml--Gene_symbol
Genes (29): BEST1 LHX2 LOXL1 LSR MAB21L1 MANEA MBNL2 MFAP3L MYRIP NAV3 NEDD4L NRIP1 PKNOX2 PTPRG RAB38 RDH11 RPE65 SCAMP1 SDC2 SFRP5 SGK3 SIX3 SLC16A1 SLC39A6 SLC6A15 SOSTDC1 STAM2 TTLL4 TYRP1
